Paper: PMC11673963
Source: Rummagene, which extracts columns of genes from supplementary tables. Genes are given as human symbols even where the study used another organism, and not in the table's order.

Column: biology-13-01064.nxml-Table_5-Degree; biology-13-01064.nxml-Table_5-NNC
Genes (5): PRKCB, MAPK1, PRKCE, NR3C1, MDM2

Column: biology-13-01064.nxml-Table_5-MCC
Genes (5): PRKCG, MAPK1, PRKCA, PRKCB, PRKCE
